Paper: PMC3826121
Gene lists read by software from the paper's tables and supplementary files (Rummagene). Names were converted to human gene symbols, whatever the organism studied; row order is not kept.

Column: v1.xml-Table_1-Unnamed_0
Genes (6): IL5 TNFRSF4 IL13 CXCR5 IL4 IL17RB
